Paper: PMC3750063
Gene lists read by software from the paper's tables and supplementary files (Rummagene). Names were converted to human gene symbols, whatever the organism studied; row order is not kept.

Column: v1.xml-Table_2-Unnamed_0
Genes (6): CTSG AHR ARNT TEAD1 AHRR CLOCK
